Paper: PMC8057676
Gene lists read by software from the paper's tables and supplementary files (Rummagene). Names were converted to human gene symbols, whatever the organism studied; row order is not kept.

Column: BCJ-478-1377.nxml--Substrate
Caption: CRTC2 and CRTC3 and the Class 2a histone deacetylases (HDAC4, HDAC5, HDAC7 and HDAC9) (**Table 2**)  Sites on CRTCs and Class 2a HDACs phosphorylated by the SIKsCRTC1CRTC2CRTC3HDAC4HDAC5
Genes (5): CRTC2 HDAC4 CRTC1 CRTC3 HDAC5
